Paper: PMC7233650
Gene lists read by software from the paper's tables and supplementary files (Rummagene). Names were converted to human gene symbols, whatever the organism studied; row order is not kept.

Column: ACTA-90-47.nxml--Gene
Caption: Monogenic hyperlipidemias can have autosomal dominant or autosomal recessive inheritance (**Table 1**)  Genes associated with various forms of monogenic hyperlipidemiaAPOBLDLRPCSK9LDLRAP1APOEUSF1ABCA1APOA1LCATLPLAPOC2GPIHBP1GPD1LMF1APOA5
Genes (15): ABCA1, APOA1, APOA5, APOB, APOC2, APOE, GPD1, GPIHBP1, LCAT, LDLR, LDLRAP1, LMF1, LPL, PCSK9, USF1
